Gene lists read by software from the paper's tables and supplementary files (Rummagene). Names were converted to human gene symbols, whatever the organism studied; row order is not kept.

Genes (6): ACTB, CHMP2A, OAZ1, RPL22, RPL27, SRP14
Column: Table_4.xlsx-Sheet1-Proinflammatory_molecules_KO
Caption: ratio of up-regulated IGs is higher than that of down-regulated IGs (marked in bold). **Table S4**  The expression changes of housekeeping genes selected in this study  Click here for additional data file

Genes (66): AEBP1, ARK2N, AURKA, CBX8, CCDC71L, CCL2, CCR1, CD163, CD93, CDH11, CDK1, CENPA, CH25H, CSF2, CXCL2, DUSP16, DYNC1H1, EDN1, EIF2S2, ETS2, ETV3, FGB, FOSB, GJA1, HDAC5, HMMR, HNRNPD, IL1RN, IL2RA, ITGA2, ITGAM, ITPKB, JUN, LDLR, LTBP2, MAP3K2, MAP4K4, MMP13, MMP14, MXD1, MYCN, NLRP3, PIGQ, PIK3CG, PLAUR, PLK2, PPFIBP1, PSMA3, PTGS2, RANBP1, RGS1, RGS2, RNF213, SCARF2, SERPINE1, SLC16A10, SLC20A1, SLC7A5, ST6GAL1, STC2, STK17B, TGM2, THBS1, ZMYM2, ZNF107, ZNF800
Column: Table_6.xlsx-Sheet1-innate_immune_genes
Caption: when poor responder or non-responder compared with responder or good responder (marked in bold). **Table S6**  The expression changes of up-regulated and down-regulated innatomic genes in Mab therapy microarrays. (p<0.05, ∣Log2FC∣>1)  Click here for additional data file

Genes (64): ABTB2, ACTA2, ANKRD33B, APAF1, APOA1, APOB, AZGP1, BATF2, BHMT, BHMT2, BIN1, CDH1, CDK6, CEP290, CSF1, CWF19L2, DCTN2, DDR2, DLX3, EDNRB, EFNB2, EREG, EZH1, FABP4, FABP7, FLI1, GPX3, HIVEP3, HTR1B, IL23A, IL33R, ITGB3, JUND, KRR1, LCT, LMO2, LMO4, LRP1, MMP7, NFE2L2, NKX2-2, OLFM4, OLR1, OSGIN2, PIK3CA, PLAGL1, PLIN4, POU2F2, RASGEF1B, RGS6, RHEB, SCARB1, SCN11A, SCN8A, SDS, SRC, STAT1, TFPI, TLR7, TXNIP, UBA6, VCAM1, VEGFC, YBX1
Column: Table_6.xlsx-Sheet1-Unnamed_5

Genes (360): ACSL1, ADAM8, ADM, AEBP1, AIM2, AMPD3, APCS, APOE, ARHGAP25, ARHGAP30, ARID3A, ARID5A, ATF3, BACH2, BATF, BCL2L11, BCL6, BHMT2, BIRC3, BRF1, BTG2, C16orf54, C1R, C2, C3, C3AR1, C5AR1, CAMP, CARD6, CASP1, CASP4, CASP8, CBFB, CBL, CCL19, CCL2, CCL22, CCL3L3, CCL4, CCN1, CCR1, CD14, CD163, CD180, CD247, CD274, CD28, CD3E, CD40, CD40LG, CD44, CD47, CD48, CD5, CD69, CD72, CD74, CD83, CD8A, CD8B, CD93, CDH11, CDK5R1, CEBPB, CFB, CFLAR, CH25H, CHAC1, CHST1, CLIC4, CLK1, CMTM2, CNR2, COPZ2, CPA5, CPEB4, CPXM1, CR1L, CREB5, CSF1, CSF2, CSF2RB, CSF3, CTLA4, CXCL10, CXCL11, CXCL13, CXCL2, CXCL3, CXCL6, CXCR4, DCTN1, DDR2, DENND5A, DHX58, DOCK8, DOK3, DUSP2, DUSP4, EBI3, EGR2, EGR3, ELL2, ELOVL3, EPSTI1, EVI2A, FAM20A, FCER1G, FGF11, FGF2, FLI1, FYN, GADD45B, GBP2, GBP4, GBP5, GCA, GIMAP4, GLIPR1, GPR132, GPR84, GRAP2, GRINA, HCK, HERPUD1, HHEX, HIF1A, HIVEP3, HLA-A, HLA-DMA, HOPX, ICAM1, ICAM2, ICAM4, ICAM5, IDO1, IFI16, IFI30, IFIH1, IFIT2, IFIT3, IFITM2, IFITM3, IFNAR2, IFNB1, IFNG, IKBKB, IL10, IL10RA, IL12B, IL15, IL15RA, IL1A, IL1B, IL1R1, IL1RN, IL23A, IL2RA, IL2RB, IL2RG, IL3RA, IL4I1, IL6, IL7R, INHBA, INPP5D, INSIG2, IRAK2, IRAK3, IRF1, IRF2, IRF4, IRF5, IRF7, IRF9, ISG15, ISG20, ITGA4, ITGA5, ITGAM, ITGAX, ITGB2, ITK, ITPKB, ITPR1, JAK3, JAKMIP2, JUNB, LAP3, LILRB4, LIMS1, LMCD1, LMO2, LMO4, LTB, LTBP1, LTBP2, LY6E, LY96, LYL1, LYN, MAF, MAFB, MAFF, MALT1, MAP3K1, MAP3K14, MAP3K3, MAP3K8, MAP4K4, MMP14, MMP7, MMP9, MOSPD2, MSC, MSR1, MTMR14, MX1, NAB2, NAMPT, NCOA3, NDST2, NFE2, NFKB2, NFKBIA, NFKBID, NFKBIE, NFKBIZ, NGF, NLRP3, NPY2R, NR4A3, OAS2, ORAI2, OSM, PAK1, PARP14, PARVB, PBX3, PCP4, PDCD1, PDE4B, PDGFB, PDGFRL, PDPN, PFKFB3, PHLDA1, PIK3AP1, PIK3CG, PLA2G5, PLAU, PLAUR, PLEK, PLK3, PML, PNRC1, POU2F2, PRDM1, PRDM2, PRRX2, PSMA1, PSMB9, PSTPIP1, PTGS1, PTGS2, PTK2, PTPN6, RAB33A, RAPH1, RASSF4, RBMS1, RCSD1, RECQL, RELB, RFX5, RGS1, RHOH, RIPK2, RNF166, RNF213, ROBO1, S1PR1, SAMD4A, SAMSN1, SAT1, SBNO2, SCARA3, SEC14L1, SELE, SELL, SERPINE1, SERPINF1, SERPING1, SH3BP5, SHC3, SIGIRR, SKIL, SLAMF7, SLC16A10, SLC16A6, SLC31A2, SLC38A2, SLC39A6, SLC7A5, SLFN12, SOAT2, SOCS1, SOCS3, SOD2, ST6GAL1, STAG2, STAP1, STAR, STAT1, STAT2, STAT5A, STC2, STK17B, STX11, SWAP70, TAP1, TASL, TFEC, TFPI, TGFB1, TGM2, THBD, TIMP1, TLR1, TLR2, TLR4, TLR5, TLR6, TLR8, TLR9, TMEM140, TNF, TNFAIP2, TNFAIP3, TNFAIP6, TNFRSF1B, TNFSF13B, TP53INP1, TRADD, TRAF1, TRIM27, TRPS1, TSPAN33, UCP2, VAV1, VCAM1, VEGFC, WARS1, WAS, ZBTB1, ZBTB32, ZC3H12A, ZFP36L1, ZHX2, ZNF107
Column: Table_6.xlsx-Sheet1-innate_immune_genes_1

Genes (103): ABCG5, ABCG8, ACTG2, ACVR2A, ADIPOR2, AKR1B1, ALDH1L1, AP2A2, APBB2, APOBEC1, APOBR, ARRB1, ATP1B3, BCAR1, BCL10, CAPN2, CDC42EP4, CDH1, CDKL1, CEBPA, CFD, CHKA, CKB, COQ9, CRYM, CTNNB1, CYC1, DDAH2, DLST, DYRK2, ECSIT, EFNB2, EHHADH, EIF4E, ETHE1, EZR, FABP4, FLRT3, FUT4, GPX3, GSTZ1, HMGCS1, HPCA, ID1, ID3, IFRD2, IRS2, ITGA6, JAG1, KBTBD11, LDLR, LGALS3, LGALS3BP, LRATD2, LSM3, MAPK3, MBD2, MCM7, MID1, MMP15, MVP, NET1, NHSL3, NKX2-2, OAS1, P2RY2, PCK2, PDGFA, PHB2, PIP5K1B, PON2, PPARG, PPIC, PPP1R3C, RAB11FIP1, RAB14, RALGDS, RANBP1, RHOC, RHOV, S100A10, SCUBE2, SLC20A1, SLC2A1, SPRY2, SQLE, SREBF1, SST, SYTL4, TDP2, TFCP2L1, TJP1, TNFRSF11A, TOM1L1, TSC22D1, UCHL3, UNG, UQCRC1, VDAC1, WFDC2, YWHAZ, ZFP62, ZWINT
Column: Table_6.xlsx-Sheet1-Unnamed_13

Genes (17): CMTM2, CSF2RB, CXCL10, CXCL11, CXCL13, CXCL2, CXCL6, IDO1, IL1A, IL1B, IL2RA, MMP7, MMP9, SELE, SELL, SLC7A5, SOCS3
Column: Table_6.xlsx-Sheet1-innate_immune_genes_2

Genes (100): ADAMTS1, ARHGAP25, BCL6, BTG2, C16orf54, C5AR1, CCL11, CCL2, CCL22, CCL4, CCL5, CCN1, CD14, CD180, CD28, CD48, CD69, CD8A, CD93, CDH11, CLEC4E, CLIC4, CMTM2, CSF2, CSF2RB, CSF3, CTLA4, CXCL10, CXCL2, CXCL6, CXCR4, DOCK8, DUSP2, EBI3, FAM20A, FCER1G, FGF2, FLI1, FRMD6, FST, GBP5, GLIPR1, HAX1, HGF, HIVEP3, ICAM1, IFIH1, IFIT2, IL10, IL1A, IL1B, IL4I1, IL6, IL7R, INHBA, ITGA5, ITPR1, JAK3, LY6E, LY96, MAF, MMP9, NR4A3, PDE4B, PDPN, PLAU, PLEK, PLTP, PTGS2, PTK2B, PTX3, RBMS1, RCSD1, RGS1, RHOH, ROBO1, SAMD4A, SAMSN1, SCARA3, SDC2, SELE, SELL, SERPINE1, SLAMF7, SLC16A10, SLFN12, SOCS1, SOCS3, TFPI, THBD, TLR1, TLR2, TLR8, TNFAIP6, TRAF1, TRIM13, WTAP, ZEB2, ZMYM2, ZNF613
Column: Table_6.xlsx-Sheet1-innate_immune_genes_3

Genes (12): ABCG8, ADAM11, ALOX12, AXIN2, C3orf62, CKB, MYCN, RPS9, TMEM176B, YES1, YTHDC1, ZNF443
Column: Table_6.xlsx-Sheet1-Unnamed_29

Genes (26): ADAM9, BBS9, BTRC, CDH1, CRYM, CYP7A1, FGG, GBX2, IL1RN, IL33R, ITGB1, ITGB3, MBD2, NHERF2, PELI2, PNCK, REPIN1, RGS6, SCARA3, SCN8A, SOS1, SUPT20H, TTC33, TYMS, ZBTB10, ZC3H12C
Column: Table_6.xlsx-Sheet1-innate_immune_genes_4

Genes (41): BCL2L11, BTG2, CCDC117, CCN1, CD28, CDK1, CTLA4, CXCL2, DOK1, DOK3, DYNC1H1, FAS, FBXO30, FOSL2, GYS2, HTR1A, IFNB1, IL1A, IL23A, IRGQ, ISG20, MAD2L1, MBTD1, MMP14, MST1, MXD1, NDST2, NFKBID, OSM, PDGFB, PLSCR1, POU2F2, PPARD, PTK2B, SLC22A8, SLC4A7, SOCS1, TSC22D1, TULP4, ZEB2, ZNF613
Column: Table_6.xlsx-Sheet1-Unnamed_37

Genes (20): ABCG8, ARHGAP30, BHMT, BIN1, CCL1, CTNNA2, DMPK, IL1RN, KHSRP, KIF17, MAP2K7, MEX3C, NFE2, NISCH, NR4A3, PPFIBP1, PSEN1, WFDC2, YES1, ZBTB10
Column: Table_6.xlsx-Sheet1-innate_immune_genes_5

Genes (66): ADAM9, ADCY2, AREG, ASPH, BCL6, BTRC, CBFB, CBLB, CCDC117, CCK, CCN1, CCNL1, CD28, CD5, CLIC4, CREB1, CXCL2, DNAJB4, ENO1, FOS, GADD45B, GSPT1, HNRNPU, IFNAR1, IFNB1, IGDCC3, IL1R1, IRF2BP2, ITGA2, ITGA6, JAK1, LDLR, LMAN1, MAF, MAFF, MCL1, MDM2, MSR1, NAB2, OAS2, PCDH7, PML, PPM1A, PTGS2, PTPN11, RCL1, REPIN1, SCARB1, SCARB2, SDE2, SLC2A1, SLC30A1, SLC39A6, SLC4A7, SLC7A5, SNAPC3, SP1, SPAG9, STAMBPL1, STAT1, STX11, TJP1, TRADD, TRIB1, WSB1, ZNF443
Column: Table_6.xlsx-Sheet1-Unnamed_45

Genes (31): APBB2, ARHGAP25, CD44, CLEC4E, DYNC1H1, EDN1, FBXO30, FST, GPR137C, HAPSTR1, IL2, ITPKB, LRP2BP, MAP3K2, PCDH7, PDXK, PLA2G5, PSEN1, PTPN4, RFC1, RO60, SFTPC, SRF, TGIF1, TLR3, TNPO2, TTC33, UBA6, YBX1, ZC3H12C, ZNF800
Column: Table_6.xlsx-Sheet1-innate_immune_genes_6

Genes (26): ARC, AURKA, BTF3, BTRC, FABP7, FGB, IRAK1, ITGA2, LITAF, MAF, MMP14, MMP9, MTSS1, MXD1, NKX2-2, OSM, RFFL, SCARB1, SLC2A1, SLC37A2, SLC7A5, SP1, STAR, TNFRSF11A, TOLLIP, ZNF443
Column: Table_6.xlsx-Sheet1-Unnamed_53

Genes (20): CCL19, CCL2, CCL20, CCL5, CCR1, CEBPD, CFB, CXCL11, CXCL13, CXCL2, CXCL6, EREG, FOS, GBP5, IL7R, JAK3, RGS1, SELE, SOCS3, VCAM1
Column: Table_6.xlsx-Sheet1-Unnamed_61

Genes (46): ACTA2, ADCY2, AEBP1, AFF1, APOD, AXL, C2, C3AR1, CCN2, CD163, CFD, CLDN5, COL16A1, CRYM, CSF1R, EDN1, EDNRB, EFHD1, FABP7, FST, FYN, GIMAP4, GSTM5, HHEX, ICAM2, INPP5D, ITGA5, KCNAB1, KLHL24, LAMC3, LMCD1, LPAR1, LRP1, NR1H3, PARVA, PARVB, PDGFRL, PELI2, PPFIBP1, PTGS1, SAMD4A, SARM1, SERPINF1, TFPI, THBS1, TMEM140
Column: Table_6.xlsx-Sheet1-innate_immune_genes_8

Genes (79): ACLY, AREG, AURKA, BID, BORA, BTRC, CCL20, CCL22, CDK1, CDK5R1, CFB, CH25H, CHAC1, CXCL13, CXCL2, DBF4, DTL, ELL2, ENO1, ETHE1, FOSL1, FOSL2, GINS3, GPX3, HBEGF, HERC6, HMGCS1, HMMR, ID1, IFIT3, IFRD2, IL12B, IL1B, IRF7, ISG15, ISG20, ITCH, KPNA3, LDLR, LYN, MAD2L1, MALT1, MAPK14, MCL1, MCM2, MCM6, MKI67, MTSS1, MX1, MXD1, NAMPT, NCAPH2, NEIL3, NR4A3, OAS2, OAS3, OASL, PDXK, PLAUR, PLEK, RAB27A, RGS1, RRM2, RSAD2, SBNO2, SHMT2, SLC16A6, SLC2A1, SOCS1, SQLE, SSR1, STAT3, TICAM1, TJP1, TLR2, TOP2A, TYMP, VEGFA, ZWINT
Column: Table_6.xlsx-Sheet1-Unnamed_69

Genes (5): IL17A, IL18, IL1B, IL6, TNF
Column: fimmu-11-554301.nxml--Proinflammatory_cytokines
Caption: disease, Castleman disease, and plaque psoriasis ( Table S1 ) (34). As shown in **Table 1**  Proinflammatory cytokine-blocking therapies paradoxically lead to increased inflammationTNFIL1BIL6IL17AIL18

Genes (7): IFNG, IL17A, IL18, IL1B, IL6, SOAT1, TNF
Column: fimmu-11-554301.nxml--Factors; fimmu-11-554301.nxml--PCs_and_regulators

Genes (18): ATP2A2, CD163, CXCL13, EDNRB, FCGR1A, FYN, HNRNPD, ITPKB, LCT, LMO4, NLRP3, NPY2R, NR4A1, NTRK3, RAB20, SCN11A, SLC16A10, SRC
Column: Table_5.xlsx-Sheet1-innate_immune_genes_17
Caption: housekeeping genes changes with p > 0.05 or∣log2FC∣<1 between treated group and control group. **Table S5**  The expression changes of up-regulated and down-regulated innatomic genes in deficiencies of proinflammatory cytokines and regulators. (p<0.05, ∣Log2FC∣>1)  Click here for additional data file

Genes (37): BATF2, CBLB, CFB, CH25H, CMPK2, CSNK1D, CTLA4, CXCL2, DSG1, FAS, FGB, GBP5, HAO1, HLA-A, IFIT2, IFIT3, IFNB1, ISG20, KLF9, MEX3C, MYCN, OAS2, OASL, OLFM4, PLIN4, PSMB8, PSMB9, RSAD2, SEC14L1, SERPINE1, SERPING1, SFTPC, SLAMF7, STAMBPL1, TAP1, TNFAIP3, TRIB1
Column: Table_5.xlsx-Sheet1-Unnamed_141

Paper: PMC7604447
